Source: Rummagene, which extracts columns of genes from supplementary tables. Genes are given as human symbols even where the study used another organism, and not in the table's order.

Genes (9): CCL2 FABP4 FAS IL6 LIPE PNPLA2 SERPINE1 SOCS3 TBP
Column: fendo-10-00768.nxml--Target_gene
Caption: performed using TaqMan Gene Expression Assays and Master Mix TaqMan (Applied BioSystems). All probes (**Table 1A**)  Taqman probes all from Applied Biosystems #4453320AdiponectinATGLCNTFRαCPT1FABP4FASHSLIL-1βIL-6PAI1MCP1PerilipinPGC-1αPPARγSREBP-1SOCS3TBP

Paper: PMC6861295
